Paper: PMC2710961
Source: Rummagene, which extracts columns of genes from supplementary tables. Genes are given as human symbols even where the study used another organism, and not in the table's order.

Column: v1.xml-Table_1-Protein
Genes (12): ANPEP CCL8 CXCL10 HGF IFNG IL10 IL15 IL18 IL2RA IL6 TNF TNFSF13B

Column: v1.xml-Table_2-Gene
Genes (15): ESR1 FAS IFNG IL10 IL10RB IL18 IL1A IL1B IL1RN IL2 IL6 IL7R NOD2 TNF VDR
